Gene lists read by software from the paper's tables and supplementary files (Rummagene). Names were converted to human gene symbols, whatever the organism studied; row order is not kept.

Genes (99): ADCK2 ADCK5 AK2 AK6 ALK ALPP BLK BMP2K CAMK2A CAMK2N1 CAMKK1 CASK CCNB1 CCT2 CERK CHEK2 COASY CRKL CSNK1E CTDNEP1 CTDSPL2 DCLK1 DGKH DUSP10 DUSP12 DYRK2 EFNA2 EFNA3 EGFR EPHB4 EPM2A EYA1 GNE GRB2 HK3 HKDC1 ILK INPP4B IPMK KSR1 LIMK1 MAGI2 MAP3K2 MAPK1 MAPK11 MAPK3 MPP1 MTMR14 MTMR2 MYO3B NADK NEK1 NRBP1 NT5C NT5E PAK2 PAK3 PANK3 PDP2 PEG3 PGK1 PIK3R4 PKDCC PLK2 PODXL PPFIA4 PPM1A PPM1F PPM1K PPP1CB PPP1R15B PPP2R1A PPP2R5B PPP2R5D PPP3R1 PRKAR1B PRP4K PTPMT1 PTPN14 PTPN21 PTPN23 PTPRE RASSF2 RFK RPS6KA4 RPS6KC1 SNRK SSU72 STK31 STK33 STK35 STYXL1 TGFBR1 TNIK TP53RK TTK TWF2 TYK2 VRK2
Column: MOL2-15-1566-s002.docx-0-Gene_name
Caption: encompassing 2925 different sgRNAs against 976 human kinase genes (3 sgRNAs per gene, Table **S1**)  Table S1. CRISPR/CAS9 kinome gene list  Click here for additional data file

Genes (99): ABL1 ACP5 AKT2 ALPI ALPL AURKA AURKC BMPR2 CARD11 CDC25A CDC42BPG CDK11B CKS1B CLK3 CMPK1 CRIM1 CSN2 CSNK1G3 DCLK2 DCLK3 DGKA DGKQ DGUOK DTYMK DUSP11 DUSP21 DUSP23 EFNB3 ERLIN2 ERN1 FCSK GAK GDPD4 GK2 INPP5E LTK MAP3K1 MAP4K5 MAPK15 MAPK6 MAPKAPK2 MAST1 MATK MDP1 MET MTMR6 MTMR9 MYLK3 NEK4 NEK6 NRBP2 NT5C3B NT5M NUAK1 NUDT1 NUDT4 NUDT5 NUDT9 OXSM PCK2 PDXP PFKM PGAM2 PHKG1 PIP4P1 PKN2 PLK4 PNKP PPEF2 PPIP5K2 PPM1D PPP1R3A PPP4R1 PPP6C PRKACB PRKD3 PSTK PTPN7 PTPRS PXK RPS6KB2 RSPO3 SCYL1 SGK2 SSH1 STC1 STK25 STK26 STK32A THNSL1 THTPA TK1 TLK1 TNS3 TPK1 TRIO UBLCP1 WEE2 YES1
Column: MOL2-15-1566-s002.docx-0-ILKAP
Caption: encompassing 2925 different sgRNAs against 976 human kinase genes (3 sgRNAs per gene, Table **S1**)  Table S1. CRISPR/CAS9 kinome gene list  Click here for additional data file

Genes (99): ACP4 AK4 AK7 AK8 AKT3 BCKDK BCR BUB1 CAMK1G CDK2 CDK3 CDKL1 CEP43 CSNK1D DBF4 DDR2 DLG3 DSTYK DUSP18 DUSP19 DUSP8 EPHA7 EXOSC10 EYA4 FZR1 G6PC1 GSK3A HASPIN HIPK4 HUS1 HYKK IGBP1 IKBKG INPP5B INPP5J LCK LHPP LYN MAP2K4 MAPK12 MAPK7 MAPK8 MKNK1 MMD MTMR7 MTMR8 MYLK4 NCK1 NME1 NME8 NOL9 NRK NUAK2 NUDT12 NUDT15 OBSCN PANK1 PCK1 PFKP PGAM1 PHKB PI4KA PIK3R2 PIP5K1B PKMYT1 PKN1 PON1 PPM1G PPM1M PPP1R12A PPP1R1C PPP1R8 PPP2R5A PRKAB1 PRKCD PRKCG PRKD2 PTPN20 PTPN9 RIOK2 ROPN1L RPS6KA2 SEC16A SET SGPP1 SIRPA SLK SOCS3 SRPK1 STK11 STK4 STYK1 TAOK3 TGFBR3 TRIB3 TRMT2A TSSK3 TXK WBP11
Column: MOL2-15-1566-s002.docx-0-PMVK
Caption: encompassing 2925 different sgRNAs against 976 human kinase genes (3 sgRNAs per gene, Table **S1**)  Table S1. CRISPR/CAS9 kinome gene list  Click here for additional data file

Genes (99): AAK1 ABL2 ACVR1C ACVR2A AK5 ALPK3 BAIAP2 BTK CAMKK2 CDC37 CDKL4 CIB2 CILP CKB CKMT2 CLK2 CLK4 CLP1 CSF1R CSNK1A1 CSNK2A1 CTDP1 DGKD DGKE DLGAP5 DOT1L DUSP16 EIF2AK2 EPHA1 EPHA2 EPHB3 FBP2 FRS2 GLYCTK GOLGA5 GUK1 HIPK2 HK2 HUNK IMPA2 IRAK3 IRAK4 ITPK1 JAK1 KSR2 LATS1 MAGI1 MAP2K1 MAP3K12 MAP3K7 MAP4K1 MAPK13 MKNK2 MVK NDRG1 NEK11 NEK3 NLK NT5C1A NTRK2 OXSR1 PALS1 PDK4 PDP1 PDXK PELI2 PHPT1 PIK3R5 PIK3R6 PIM2 PIP5KL1 PKN3 PLK3 PPP1R12C PPP2CA PPP2R2D PPTC7 PRKG1 PTEN PTK6 PTPN12 PTPRN PTPRT PTPRU RIPK1 RNGTT RPS6KL1 SBF1 SKAP1 STRADA SYNJ1 TAOK2 TEK TMEM134 TRPM6 TSSK6 UHMK1 VRK1 WNK3
Column: MOL2-15-1566-s002.docx-0-PXYLP1
Caption: encompassing 2925 different sgRNAs against 976 human kinase genes (3 sgRNAs per gene, Table **S1**)  Table S1. CRISPR/CAS9 kinome gene list  Click here for additional data file

Genes (97): ACP1 ACP6 ADPGK AGK AK3 ATM ATR BMPR1A BMPR1B BRD4 BRSK1 CAB39L CAMK1 CDC14B CHKB CIT CSK DOLK DUSP1 DUSP9 EIF2AK1 EPHA3 ETNK2 EYA2 FGFR2 FLT3 FRK FYN GUCY2C HACD2 HSPB8 INSRR IP6K3 IPPK ITK ITPKC LMTK3 MAP3K19 MAP4K4 MARK1 MARK4 MEX3B MOK MST1R NEK5 NME5 NME7 NMRK1 NUDT11 NUDT2 OCRL PDGFRA PFKFB4 PGAM4 PHKA1 PHKG2 PI4K2B PIKFYVE PINK1 PIP4P2 PNCK PPFIBP2 PPP1CC PPP1R13B PPP1R14B PPP1R1A PPP1R1B PPP2R1B PPP2R2C PPP2R5E PRKAB2 PRKCB PTP4A2 PTPN3 PTPRB PTPRG RAF1 RBKS RPS6KA1 RYK SHC3 SPHK2 SRPK2 STK32B STK36 STK40 SYK TAOK1 TPTE2 TRAT1 TRIB1 TSSK2 TSSK4 ULK4 VRK3 WNK2 XYLB
Column: MOL2-15-1566-s002.docx-0-LPIN1
Caption: encompassing 2925 different sgRNAs against 976 human kinase genes (3 sgRNAs per gene, Table **S1**)  Table S1. CRISPR/CAS9 kinome gene list  Click here for additional data file

Genes (99): ADCK1 AKT1 AMHR2 ATRIP AXL BRAF BRD3 CAMK1D CAMK2B CAMK2G CDK12 CDK14 CDK19 CDKL2 CDKL5 CDKN3 CHKA CMPK2 CNKSR3 CSNK1G1 CSNK1G2 CSNK2A2 CTDSP1 DAPK3 DDR1 DOK1 DUSP22 DUSP3 DYRK3 EEF2K EIF2AK3 EPHB1 ERBB4 EYA3 FES FN3K FN3KRP G6PC3 GIT1 GRK6 HIPK1 INPP5D INPPL1 KDR LIMK2 LMTK1 LPIN2 MAP2K2 MAP2K5 MAST3 MASTL MPP3 MTOR NCK2 NRP2 NT5C1B NUDT14 PANK2 PANK4 PFKFB2 PI4KB PIK3AP1 PIK3CB PIP4K2A PIP4K2C PIP5K1C PKM PPM1L PPP1CA PPP1R16B PPP2R3A PPP3CB PPP3CC PPP4C PPP5C PRKCH PRKD1 PTK2 PTP4A1 PTPRK PTPRM PTPRN2 RIPK2 ROCK2 ROR2 RPS6KB1 SCYL3 SGPP2 SRC STK10 STK38 SYNJ2 TESK1 TIMM50 TJP2 TNK2 TSKS TWF1 ZAP70
Column: MOL2-15-1566-s002.docx-0-HIPK3
Caption: encompassing 2925 different sgRNAs against 976 human kinase genes (3 sgRNAs per gene, Table **S1**)  Table S1. CRISPR/CAS9 kinome gene list  Click here for additional data file

Genes (99): ACVR1 ALPK2 APTX CCNB2 CCNC CDC7 CDK1 CDK10 CDK11A CDK15 CDK17 CDK5 CDK5R1 CDK8 CKM CKS2 CSNK1A1L DGKB DLG1 DUSP15 DUSP4 DUSP5 DYRK1B DYRK4 EIF2AK4 EPHA8 ERN2 ETNK1 FGR FLT1 GALK2 GCK GK GK5 GRK1 GUCY2F IKBKB JAK3 LATS2 LMTK2 LPIN3 LRRK1 LRRK2 MAP3K11 MAP3K6 MAP3K9 MAPK14 MAPK9 MINK1 MOS MPP2 MPP4 MTMR4 NADK2 NPRL2 NT5C2 NTRK1 NUDT3 PACSIN1 PAK1 PAK6 PDGFRL PDIK1L PDPK1 PFKL PGK2 PIK3C2B PPEF1 PPP1R14A PPP1R3C PPP1R3D PPP2CB PPP3R2 PRKAR2A PRKAR2B PRKCE PRKX PTK2B PTPN18 PTPRC PTPRF PTPRH PTPRJ RIOK1 RIPK3 ROCK1 ROS1 SHPK SMG1 SSH2 STK16 TBCK TGFBR2 TK2 TTBK1 TTBK2 TTN ULK1 ZMYM2
Column: MOL2-15-1566-s002.docx-0-DUSP14
Caption: encompassing 2925 different sgRNAs against 976 human kinase genes (3 sgRNAs per gene, Table **S1**)  Table S1. CRISPR/CAS9 kinome gene list  Click here for additional data file

Genes (99): ACVR2B ACVRL1 AK1 ALDH18A1 ALPK1 AURKB BMX BPNT1 BUB1B CCNK CDC25C CDC42BPB CDK20 CDKL3 CLK1 DGKG DGKI DGKK DUSP6 DUSP7 EFNA4 EFNB2 EPHA4 ERBB2 FBP1 FGFR1OP2 FGFR3 GALK1 GRK4 GUCY2D IKBKE IMPA1 INPP1 IRAK2 ITPKA KHK MAP2K6 MAP3K8 MAP4K2 MAPK4 MAPKAPK3 MARK3 MERTK MINPP1 MMD2 MTMR1 NEK7 NEK8 NIM1K NME2 NME4 NME6 NT5C3A PAK4 PALD1 PDCD1 PDK1 PFKFB1 PIK3C2G PIK3R3 PIM1 PPFIA2 PPIP5K1 PPP1R2 PPP2R2B PRKACA PRKACG PRKAG1 PRKCI PRKG2 PRPS1 PRPS1L1 PSKH2 PSPH PTP4A3 PTPN1 PTPN11 PTPN22 PTPRA SBK1 SGK1 SIK3 SPHK1 STK17A STK17B STK32C STK38L STKLD1 TBK1 TESK2 TEX14 TLK2 TNNI3K TPTE TRPM7 UCK2 ULK2 ULK3 WNK4
Column: MOL2-15-1566-s002.docx-0-DUSP2
Caption: encompassing 2925 different sgRNAs against 976 human kinase genes (3 sgRNAs per gene, Table **S1**)  Table S1. CRISPR/CAS9 kinome gene list  Click here for additional data file

Genes (99): ACP3 ALPG ANKK1 ARAF BPGM CAMK2D CDC25B CDC42BPA CDK16 CDK4 CDKN1A CDKN1B CERT1 CHUK CILK1 CPNE3 CSNK2B CTDSP2 DAPK2 DCK DLG2 EPHB6 ERBB3 FASTK FGFR1 FXN G6PC2 GRK5 GSK3B INPP4A INPP5A INSR IRAK1 ITPKB MAK MAP3K3 MAP4K3 MAPK10 MARK2 MAST2 MLKL MTM1 MTMR3 MUSK MYLK MYLK2 MYO3A NAGK NTRK3 PDGFRB PDK2 PFKFB3 PI4K2A PIK3C2A PIK3CD PIK3R1 PIP5K1A POMK PPFIA3 PPM1E PPM1J PPP2R2A PPP3CA PRKAA1 PRKAA2 PRKAG2 PRKAR1A PRKCA PRKCQ PRKCZ PRPS2 PSKH1 PTK7 PTPN13 PTPN2 PTPN4 PTPN5 PTPN6 PTPRD PTPRO PTPRR RET RIPK4 ROR1 RPS6KA3 RPS6KA5 RSKR SRMS SRP72 SRPK3 SSH3 STK24 STK3 TIE1 TNK1 TRIB2 TYRO3 WEE1 WHR1
Column: MOL2-15-1566-s002.docx-0-RIOK3
Caption: encompassing 2925 different sgRNAs against 976 human kinase genes (3 sgRNAs per gene, Table **S1**)  Table S1. CRISPR/CAS9 kinome gene list  Click here for additional data file

Genes (75): ACP2 ACVR1B ADK AK9 BRD2 BRDT BRSK2 CAMK4 CAMKV CCND3 CDADC1 CDC14A CDK13 CDK18 CDK6 CDK7 CDK9 CHEK1 DAPK1 DLG4 DMPK DYRK1A EFNA5 EPHA5 EPHB2 GAB1 GRK7 HCK HK1 INPP5K IP6K1 JAK2 MAGI3 MAP2K3 MAP2K7 MAP3K10 MAP3K13 MAP3K14 MAP3K4 MAP3K5 MELK NEK2 NEK9 NME3 NMRK2 NUCKS1 OSR1 PBK PDK3 PEAK1 PIK3C3 PIK3CA PIM3 PIP4K2B PKLR PLK1 PPM1B PPM1H PPP1R7 PRKDC PTPDC1 PTPRZ1 RPS6KA6 SACM1L SIK2 SPEG STK39 STRADB STYX TEC TKFC TSSK1B UCK1 UCKL1 WNK1
Column: MOL2-15-1566-s002.docx-0-PHKA2
Caption: encompassing 2925 different sgRNAs against 976 human kinase genes (3 sgRNAs per gene, Table **S1**)  Table S1. CRISPR/CAS9 kinome gene list  Click here for additional data file

Paper: PMC8096789
